Gene lists read by software from the paper's tables and supplementary files (Rummagene). Names were converted to human gene symbols, whatever the organism studied; row order is not kept.

Genes (7): IL6, HAVCR1, IL10, TLR4, C3, TLR2, LCN2
Column: main.nxml--Gene
Caption: the PCR amplification were done. The sequences for each gene primer were illustrated in (**Table 4**)  Sequences for each gene primerC3LCN2TLR2TLR4KIM-1IL-6IL-10TNF-αp38 MAPK

Paper: PMC10008980
